Paper: PMC11173060
Gene lists read by software from the paper's tables and supplementary files (Rummagene). Names were converted to human gene symbols, whatever the organism studied; row order is not kept.

Column: ijms-25-06094.nxml-Table_1-Target_mRNA
Genes (72): ADAR, ATP1B1, CACUL1, CCAR1, CCNB1, CCND1, CCND2, CCND3, CCNE1, CCNE2, CCNT2, CDC25A, CDC25B, CDCA3, CDK1, CDK16, CDK19, CDK2, CDK4, CDK6, CIT, CPEB4, CTNND1, CXCL10, DDR1, E2F1, E2F3, E2F5, E2F6, E2F7, ELK1, ETS1, EZH2, FBXW7, FOXM1, FOXO1, HDAC4, HOXB7, IFI27, IGF1, JAG1, KLF12, KLF15, KLF6, KLF8, MDM4, MYC, NOVA2, PDK2, PRKAA1, RAB17, RAB21, ROCK1, RPP25, RUNX1, RUNX3, SACK1D, SCUBE2, SERPINH1, SKP1, SMAD6, SOCS2, SOCS3, TGIF2, TNKS, TP53I11, TPD52, TRIM31, TXNRD1, ULK1, USP33, YAP1

Column: ijms-25-06094.nxml-Table_1-Target_Protein
Genes (69): ADAR, ATP1B1, CAPRIN1, CCAR1, CDC25A, CDC25B, CDCA3, CDK1, CDK16, CDK19, CDK2, CDK4, CDK6, CIT, CPEB4, CTNND1, CXCL10, E2F1, E2F3, E2F5, E2F6, E2F7, EIF4A3, ELAVL1, ELK1, ETS1, EZH2, FOXM1, FOXO1, HDAC4, HNRNPD, HOXB7, IFI27, IGF1, IGF2BP1, JAG1, KLF12, KLF15, KLF6, KLF8, MDM4, MYC, NOVA2, PDK2, PRKAA1, RAB17, RAB21, ROCK1, RPP25, RUNX1, RUNX3, SACK1D, SCML1, SCUBE2, SF3A3, SKP1, SMAD6, SOCS2, SOCS3, SSBP1, TGIF2, TNKS, TP53I11, TPD52, TRIM31, TXNRD1, ULK1, USP33, YAP1
